Paper: PMC6304452
Source: Rummagene, which extracts columns of genes from supplementary tables. Genes are given as human symbols even where the study used another organism, and not in the table's order.

Column: mmc1.xlsx-panel_covered_gene_list-Supplementary_Table_1_Covered_gene_list_in_designed_panel
Caption: Supplementary Table 1
Genes (19): POLR1G ATM APC ABL1 AKT1 CBL ATIC BTK BRAF AXIN1 AR ARID2 ARAF BRCA2 ALK BRCA1 CDA ARID1A ABCB1

Column: mmc1.xlsx-panel_covered_gene_list-Unnamed_1
Caption: Supplementary Table 1
Genes (21): CTNNB1 CYP3A5 EPHA5 EGFR CDKN2A ERBB4 ESR1 EPHA2 CDK4 CHEK2 CSF1R ERCC1 CYP2D6 ERBB3 EPCAM DPYD EZH2 DDR2 EGF CSF3R ERBB2

Column: mmc1.xlsx-panel_covered_gene_list-Unnamed_2
Caption: Supplementary Table 1
Genes (21): HRAS FCGR2A BRINP3 INHBA JAK1 FLCN FANCC FGFR1 FGFR3 GNAS HAS3 GNA11 GSTP1 GNAQ FCGR3A IDH1 FGFR2 FBXW7 IDH2 FLT3 FGFR4

Column: mmc1.xlsx-panel_covered_gene_list-Unnamed_3
Caption: Supplementary Table 1
Genes (21): KDR KIT NFE2L2 MET MSH6 MTHFR MDM2 MAP2K1 JAK3 KEAP1 MYD88 MTRR MAP2K2 KRAS NOTCH1 MSH2 JAK2 MPL MTOR MLH1 NF1

Column: mmc1.xlsx-panel_covered_gene_list-Unnamed_4
Caption: Supplementary Table 1
Genes (21): PDGFB RAC1 NUDT15 PTEN PIK3R2 PIK3R1 OR4A15 PALB2 PIK3CA PTPRD PTCH1 RAD50 PDGFRA RAF1 PMS1 PLCG2 NTRK1 PTPN11 RET NRAS PMS2

Column: mmc1.xlsx-panel_covered_gene_list-Unnamed_5
Caption: Supplementary Table 1
Genes (19): U2AF1 SF3B1 SEMA3C TSC1 XPC ROS1 TSC2 TP53 SOD2 TERT RRM1 XRCC1 SMO TANC1 SMAD4 SLIT1 UMPS STK11 UGT1A8
